Paper: PMC8834222
Gene lists read by software from the paper's tables and supplementary files (Rummagene). Names were converted to human gene symbols, whatever the organism studied; row order is not kept.

Column: foods-11-00398.nxml--LIVER
Caption: and mitochondrial metabolism and in the control of stress and inflammation is reported in **Table 7**  Effect of the diet on the gene expression of liver, brain, skeletal muscle and adipose tissueLipid metabolismPLIN1PLIN2PLIN3PLIN4PLIN5SREBP1ACACAACACBFASNSCDGPAMAGPAT2DGAT1DGAT2LPIN1ELOVL2ACLYETNK1PCYT2CEPT-1PISDCERKCERS6PCK1PRKAA1ATGLCPT1 bLIPEInflammation and cell cyclePRKCQNFATC2TRP53P21FGF21IL1 BMitochondrial metabolismPGC1 AOPA-1MFN1DRP1UCP2UCP3NDUFS3UQCR10COX10ATP5 G1KLOTOB
Genes (36): COX10 PISD MFN1 GPAM PLIN4 ACACB PCYT2 FGF21 NFATC2 PCK1 UCP3 PLIN2 UQCR10 CERK SCD DGAT2 PLIN1 ACACA UCP2 PRKAA1 ETNK1 PLIN3 DGAT1 TP53 LIPE NDUFS3 AGPAT2 ACLY SREBF1 PNPLA2 CERS6 LPIN1 PRKCQ ELOVL2 PLIN5 FASN
